Gene lists read by software from the paper's tables and supplementary files (Rummagene). Names were converted to human gene symbols, whatever the organism studied; row order is not kept.

Genes (15): SOX2 CAV1 ITGA6 CAV2 ITGA9 POU5F1 ITGA2 NANOG FERMT2 ITGB5 FERMT3 DNMT3B AKT3 PAK3 FERMT1
Column: pone.0213678.s007.docx-0-MEL1; pone.0213678.s007.docx-1-WA09; pone.0213678.s007.docx-2-ESI-hES3
Caption: 0.005; **** p < 0.001; statistics for all other parameters can be found in **S3 Table**  Statistical analysis of gene expression from RT-PCR using Multiple t tests. n = 3 independent experiments.Levels of significance are: n/s non-significant, * p < 0.05, ** p < 0.01, *** p < 0.005,**** p < 0.001.(DOCX)  Click here for additional data file

Paper: PMC6424453
